Paper: PMC12277866
Source: Rummagene, which extracts columns of genes from supplementary tables. Genes are given as human symbols even where the study used another organism, and not in the table's order.

Column: EJI-55-e70002-s001.pdf-1-Gene
Genes (20): AKAP7, BEST1, C8B, CCDC93, CD8B, EFHC1, HLA-DQA1, HLA-DRB1, HLA-DRB5, HRNR, IL23R, KRTAP5-5, MUC12, NBPF14, OR2T35, RAPGEF1, SPATA21, TTN, ZC3HAV1L, ZNF717

Column: EJI-55-e70002-s001.pdf-2-KRTAP5-7
Genes (14): ACOT2, AHNAK2, ENGASE, GLI1, GOLGA8H, KIR3DL1, LIAT1, LRRC37A, MADCAM1, MYO15B, POLR2E, PSG1, SIRPB1, SLC22A31

Column: EJI-55-e70002-s001.pdf-3-Unnamed_1
Genes (7): HLA-DRB5, HNRNPCL1, MUC22, NBPF10, NBPF14, OR2T29, TMEM39B

Column: EJI-55-e70002-s001.pdf-4-HLA-DRB1
Genes (10): ABCB5, KRT18, MUC3A, MUC5B, MUC6, OR8U1, PHLDB1, PRSS3, SEC31B, TAS2R30

Column: EJI-55-e70002-s001.pdf-5-TAS2R30
Genes (6): ALG1, CNN2, MUC16, PABPC3, TAS2R30, TAS2R43

Column: EJI-55-e70002-s001.pdf-7-Gene
Genes (27): ANK2, ARHGEF10L, ASPM, BST1, CAPN10, CCDC125, CCDC88A, CDK7, FCGR1A, IWS1, LAMC1, MAN2B2, MAP3K1, MAP4, METTL6, PGM1, PSME4, RHOBTB3, RXFP1, SIPA1L2, SLAMF9, SLC39A10, SLC6A18, TMEM129, TMEM247, UGT1A3, WDR6

Column: EJI-55-e70002-s001.pdf-8-DCDC2
Genes (45): ADCY4, AGBL3, ANKRD16, ANO6, CACNA2D4, CFAP157, CLPB, CNR1, CNTRL, CSMD3, DAPK1, DDX25, DTX1, FAM86B1, FANCE, FOXK1, FREY1, INSM2, KCTD20, KLC2, MAK16, NLRX1, NOX3, NUFIP1, OR10AD1, OS9, PA2G4, PAQR8, PKHD1L1, POC1B, POLR2K, POTEM, RBM33, REV3L, RNASE4, SACS, SIPA1, SLC22A25, SORBS1, SYNPO2L, TRMT9B, TUBGCP5, TYSND1, VLDLR, ZBED5

Column: EJI-55-e70002-s001.pdf-9-DMXL2
Genes (44): ADGRG2, ALG1, ARSL, AXIN1, BRCC3, C16orf86, CDKL5, CHEK2, CHGB, CIC, CNGA2, CPT1B, CTPS2, DACH2, DHRSX, DLG3, DYNLT3, EIF2S3, FLT3LG, GAGE12I, GARIN5B, HCCS, HES7, HYDIN, KRTAP10-8, LBP, MYO1E, MYO5C, NINL, PIK3R2, PJA1, PKDREJ, PLXNB3, PPP1R15A, RHPN2, RYR1, SATL1, SP6, STAT5B, TAF1, TXNDC11, ZDHHC9, ZNF43, ZNF610

Column: EJI-55-e70002-s001.pdf-10-OGT
Genes (5): GUCY2F, MAGEC1, PDZD4, SAGE1, TEX28
